Gene lists read by software from the paper's tables and supplementary files (Rummagene). Names were converted to human gene symbols, whatever the organism studied; row order is not kept.

Genes (12): CCNE1, MCM7, RPA1, MCM3, POLA2, CCND3, MCM4, MCM2, MCM5, PARP1, MCM6, PCNA
Column: 13046_2021_2015_MOESM2_ESM.docx-0-CARMN
Caption: was normalized by U6. The primers of detected RNAs are listed in Supplementary Table **1**  Additional file 2: Supplementary Table 1. Primers of qRT-PCR. Supplementary Table 2. Sequence of siRNAs, miR143-3p inhibitor and miR-143-3p mimics. Supplementary Table 3. miRNAs predicted to bind with MCM5

Paper: PMC8220716
